Paper: PMC8274555
Source: Rummagene, which extracts columns of genes from supplementary tables. Genes are given as human symbols even where the study used another organism, and not in the table's order.

Column: v1.xml-Table_2-Batch
Genes (10): F2, F7, ATP5PF, F11, F9, F5, F12, F3, F10, F8
